Gene lists read by software from the paper's tables and supplementary files (Rummagene). Names were converted to human gene symbols, whatever the organism studied; row order is not kept.

Genes (5): FABP1, GAPDH, SLC1A1, SLC5A1, SLC5A10
Column: animals-12-00882.nxml--Gene
Caption: reverse sequence and product size of the target and reference genes were presented in **Table 3**  Primer sequence for gene expression analysisFABP1r-BATEAAT3PepT-1SGLT-1SGLT-5GAPDH

Paper: PMC8997065
